Source: Rummagene, which extracts columns of genes from supplementary tables. Genes are given as human symbols even where the study used another organism, and not in the table's order.

Genes (19): FAU, HTR1E, PSMD1, RPS13, RPS15, RPS16, RPS17, RPS18, RPS19, RPS20, RPS21, RPS23, RPS24, RPS25, RPS26, RPS27, RPS28, RPS29, RPS5
Column: 12885_2026_16363_MOESM1_ESM.docx-0-ID

Paper: PMC13632446
